Paper: PMC13631503
Source: Rummagene, which extracts columns of genes from supplementary tables. Genes are given as human symbols even where the study used another organism, and not in the table's order.

Column: can-25-5295_supplementary_table_3_suppst3.xlsx-DEG_cancer_types_human_vs_PDX-Medulloblastoma
Genes (33): A2M, AIF1, APOC1, APOE, C1QA, C1QB, C1QC, CCL3, CCL4, CD14, CD74, FGR, FXYD5, GPNMB, HBB, HLA-DPA1, HLA-DPB1, HLA-DRA, HLA-DRB1, ITGAX, ITGB2, LAPTM5, LY86, RGCC, RNASE1, SLC15A3, SPI1, SPP1, SRGN, STAB1, TNFRSF1B, TYROBP, ZFP36

Column: can-25-5295_supplementary_table_3_suppst3.xlsx-DEG_cancer_types_human_vs_PDX-High-grade_glioma
Genes (220): ABI3, ADAM28, ADAP2, ADCY4, ADGRE2, ADORA3, AIF1, ALOX5, ALOX5AP, ANKRD22, APBB1IP, APOBR, ARHGAP15, ARHGAP30, ARHGAP9, ARHGDIB, ARL11, BATF, BIN2, BTK, C1QA, C1QB, C1QC, C3, C5AR1, CALHM6, CARD11, CASP10, CCL4, CCR1, CCR5, CD14, CD163, CD180, CD300A, CD300C, CD300LF, CD33, CD4, CD48, CD53, CD74, CD84, CD86, CD93, CEACAM21, CLEC14A, CLEC5A, CLEC7A, CNDP1, CORO1A, CSF1R, CSF2RA, CSF3R, CX3CR1, CYBA, CYBB, CYTH4, CYTIP, DOCK2, DOCK8, DPEP2, ECSCR, EVI2A, EVI2B, F13A1, FCER1G, FCGBP, FCGR1A, FCGR2A, FCGR3A, FGD2, FGR, FLT1, FLT4, FOLR2, FPR1, FPR3, FYB1, GGT5, GIMAP1, GIMAP4, GIMAP5, GIMAP6, GIMAP7, GIMAP8, GIPC3, GJA4, GMFG, GPR183, GPR34, GPR65, GRAP, HAMP, HAVCR2, HBA1, HBA2, HBB, HCK, HCLS1, HCST, HIGD1B, HLA-DMB, HLA-DPA1, HLA-DPB1, HLA-DQA1, HLA-DQB1, HLA-DRA, HLA-DRB1, HLA-DRB5, HPGDS, IGSF6, IL10RA, IL2RG, INPP5D, IRF8, ITGAL, ITGB2, KLHL6, LAIR1, LAPTM5, LCP1, LCP2, LILRA1, LILRA2, LILRB1, LILRB2, LILRB4, LPAR5, LRRC25, LRRC32, LSP1, LST1, LXN, LY86, LYZ, MAFB, MMP9, MNDA, MOBP, MPEG1, MS4A4A, MS4A6A, MS4A7, MSR1, MYO1F, NCF1, NCF2, NCF4, NCKAP1L, NFAM1, OLR1, P2RY12, P2RY13, PARVG, PIK3CG, PIK3R5, PIK3R6, PLCB2, PLD4, PLEK, PLVAP, PRF1, PTAFR, PTPN6, PTPRC, RASAL3, RASGRP3, RASGRP4, RCSD1, RGS1, RNASE2, RNASE6, S100A8, S100A9, SAMSN1, SASH3, SELPLG, SERPINA1, SIGLEC10, SIGLEC7, SIGLEC8, SIGLEC9, SIRPB2, SLC11A1, SLC16A6, SLC7A7, SLCO2B1, SP140, SPI1, SPINK8, SPINT2, SPNS3, SRGN, ST14, STAB1, SUSD3, SYK, TAL1, TBXAS1, THBD, TIPE2, TLR2, TLR7, TMC8, TMEM119, TMEM156, TMEM52B, TNFRSF1B, TNFSF8, TREM2, TREML1, TRPM2, TRPV2, TYROBP, VAMP8, VAV1, VSIG4, VWF, WDFY4

Column: can-25-5295_supplementary_table_4_suppst4.xlsx-Gene_report-Gene; can-25-5295_supplementary_table_4_suppst4.xlsx-Gene_report_subtype-Gene
Genes (53): ALK, APC, ATRX, BCOR, CDK4, CDKN2A, CIC, CTNNB1, DDX1, DDX3X, EGFR, EZHIP, FGFR4, FOS, GFI1B, GLI2, H3-3A, H3C2, IGF1R, MAMLD1, MDM2, MYC, MYCN, MYOD1, NCOA2, NF1, NF2, NPM1, NRAS, NTRK1, NTRK2, NTRK3, OTX2, PAX7, PDGFRA, PIK3CA, PIK3R1, PTCH1, PTEN, RB1, RELA, SMARCB1, SMO, SS18, SSX1, SSX2, SSX4, STAG2, SUFU, TERT, TP53, YAP1, ZFTA
